Paper: PMC4688084
Gene lists read by software from the paper's tables and supplementary files (Rummagene). Names were converted to human gene symbols, whatever the organism studied; row order is not kept.

Column: nihms710194.nxml--Cytokine
Genes (13): IL1B, IL9, IL5, IL22, TNF, IL2, IL10, IL17A, IL13, IL4, CCL23, IL17F, IL6
